Paper: PMC12291687
Source: Rummagene, which extracts columns of genes from supplementary tables. Genes are given as human symbols even where the study used another organism, and not in the table's order.

Column: Table_2.docx-0-Household_ID
Genes (5): DUSP6 LHB NDNF NHLH2 WDR11
